Source: Rummagene, which extracts columns of genes from supplementary tables. Genes are given as human symbols even where the study used another organism, and not in the table's order.

Genes (10): CEBPE, RHOXF1, XBP1, GTF2B, ZNF366, ZNF256, MYC, ZNF267, LBX2, HOXB2
Column: main.nxml-Table_2-TFs

Paper: PMC12242453
